Paper: PMC11133465
Source: Rummagene, which extracts columns of genes from supplementary tables. Genes are given as human symbols even where the study used another organism, and not in the table's order.

Column: 41698_2024_582_MOESM2_ESM.xlsx-SuppData1-Unnamed_7
Genes (118): LRRC4C, PABPC5, ZNF536, FAT3, TSHZ3, TSHZ2, MET, C6orf118, DCAF12L2, ZFHX4, HAPLN1, PODXL, ERBB2, ZIC4, CTSS, EGFR, DCAF12L1, DDR2, ZNF804A, CDH10, PLCL1, MYC, GARIN3, ZNF831, ERBB4, APOB, ANK2, KRAS, KIF2B, ZIM3, CHRM2, KEAP1, TG, RB1, KCNJ12, CTNNB1, GRIK3, PDILT, CDH7, KLHL6, TP53, XIRP2, ARID1A, MAP2K1, HTR1A, MDM2, KSR1, RLF, SPTA1, PIK3CG, ST18, FGFR3, HCN1, LRFN5, SLITRK1, SLITRK3, WDR7, ABL1, SLITRK2, USH2A, KCNA4, ADGRG4, RYR2, PCDH17, DENND4B, CNTNAP2, BRINP3, HTR3E, SF3B1, THSD7B, ALK, SLC8A1, NTRK3, NLRP3, SPHKAP, TKTL2, NLRP10, CDH9, MS4A3, PTPRN2, GLIPR1L2, NLRP4, TLR4, CNTNAP5, PDYN, NLRP8, PDGFRA, LRRIQ3, ASXL3, TRIM58, STK11, ZNF804B, SETBP1, PACRG, ZNF521, GPR158, PIK3CA, PXDNL, NOTCH1, FBXL7, NAV3, PTEN, TBX22, PAPPA2, RP1, PCDH10, ADAMTS12, UGT3A2, NCKAP5, ROS1, NLRP5, LRP1B, RAF1, SALL1, PDGFRB, GRIN2A, FAM135B, CDH12
